Paper: PMC12433360
Gene lists read by software from the paper's tables and supplementary files (Rummagene). Names were converted to human gene symbols, whatever the organism studied; row order is not kept.

Column: 12035_2025_Article_5089.nxml-Table_1-Disease
Genes (8): HTT, AR, ATXN7, TBP, CACNA1A, ATN1, ATXN1, ATXN3

Column: 12035_2025_Article_5089.nxml-Table_1-Gene; 12035_2025_5089_MOESM2_ESM.docx-0-Target_gene
Genes (9): ATN1, ATXN3, AR, TBP, CACNA1A, ATXN2, ATXN7, HTT, ATXN1

Column: 12035_2025_Article_5089.nxml-Table_2-Disease; 12035_2025_Article_5089.nxml-Table_2-Gene; 12035_2025_5089_MOESM1_ESM.docx-0-Disease
Genes (5): HTT, ATXN7, ATXN1, ATXN3, ATN1

Column: 12035_2025_Article_5089.nxml-Table_3-Target_gene; 12035_2025_Article_5089.nxml-Table_4-Target_protein
Genes (6): ATXN3, ATXN2, HTT, ATN1, AR, ATXN1
